Paper: PMC3765406
Source: Rummagene, which extracts columns of genes from supplementary tables. Genes are given as human symbols even where the study used another organism, and not in the table's order.

Column: pone.0075080.nxml--Unnamed_0
Caption: groups with more or less than expected numbers of differing PAFs are listed in **Table 3**  Characteristics of 7 Gene Groups showing significantly more or less SNPs with differing prevalencesCOL4A6SOX5DUSP2PRRT1C10orf72C14orf118TBXAS1CYP1A2CYP4B1CYP2C8
Genes (14): NFATC4, MUSTN1, DUSP9, CYP3A4, ARMC10, HAS3, COL6A2, CYP3A5, NFAT5, EIF2B1, TSPAN31, COL3A1, CYP2C19, CYP4A11

Column: pone.0075080.nxml--Unnamed_1
Genes (14): EVC, DUSP7, CYP26A1, MIEF2, COL4A5, REL, STARD3NL, CYP27A1, TMEM61, CYP19A1, CYP8B1, COL1A2, NFATC2, EIF2B3

Column: pone.0075080.nxml--Unnamed_2
Genes (14): CYP2D6, CYP7A1, FOXJ2, COL9A2, EIF2B4, CYP7B1, ARV1, TFAP2B, CYP1B1, TMEM132E, COL1A1, DUSP10, TMEM132D, XKR6

Column: pone.0075080.nxml--Unnamed_3
Genes (14): DUSP5, EIF2B5, CYP2A7, COL4A2, NFE2L2, TMEM63A, CYP2J2, COL5A2, KIAA2013, CYP17A1, MS4A6A, NFATC3, CYP2E1, TMEM263

Column: pone.0075080.nxml--Unnamed_4
Genes (13): COL5A1, CYP2A6, CYP4F2, NFATC1, TMEM260, MCUB, DUSP6, CD53, PDZK1IP1, CYP2C18, EIF2B2, CYP2C9, COL4A1

Column: pone.0075080.nxml--Unnamed_5
Genes (10): CYP2C8, TBXAS1, CYP1A2, SOX5, CYP4B1, GPATCH2L, DUSP2, VSTM4, PRRT1, COL4A6
